Source: Rummagene, which extracts columns of genes from supplementary tables. Genes are given as human symbols even where the study used another organism, and not in the table's order.

Genes (6): ATP5PF, F10, F5, F7, F8, F9
Column: 41598_2024_Article_66187.nxml-Table_5-Benchmark

Paper: PMC11224281
